Source: Rummagene, which extracts columns of genes from supplementary tables. Genes are given as human symbols even where the study used another organism, and not in the table's order.

Genes (732): PLSCR1 HSPE1 POMP PDIA3 HIP1 FDXACB1 HPGD AREG SKAP2 ARPC5L BEND3 LRTM3 CLEC6A ST6GALNAC1 STX11 LMNB1 FOLR3 RAPGEF2 ETV7 LIMK2 TFG ATP11A LILRB1 EBNA1BP2 PNPLA6 KCNJ2 ZBTB16 CLEC4E AHI1 CPNE8 ACTR10 TNIP3 FKBP2 P4HB THAP2 HSPD1 PACSIN2 PTGDS SIAE ZMPSTE24 UCHL5 AQP9 ACOD1 GLUD1 SIGLEC12 CYTIP EHD4 TPM4 C1D TMED2 NDUFV2 GPR27 PCNP SYTL3 ST6GALNAC3 PLA2G7 PELI1 GPRIN3 PEAK3 CTBS SLC7A1 EFHD2 ISOC1 LPAR1 KIFC3 ZNRF1 UBA6 DLC1 HSPH1 YJEFN3 AHSA1 CRLF2 STOM PCBD1 IL2RA SNX9 ETV5 FZD5 IL12RB2 PPP4R1 INTS10 TP53INP1 ST7 ARFGAP3 CLEC2B FAM241A PSMA6 SLC39A14 GMNN TMEM9B ABCA1 SCN9A SLF1 SDF2L1 ATP2A2 PTGES ELOC B3GNT5 NRDC PTX3 RHOB SOCS3 HSF4 CYRIB FAM174B HYOU1 PSMG1 RCAN2 FAIM RAB10 PTGIR HMGCR RAB7A MXD1 PDCL ENPP2 CTSB STX12 TM9SF3 EMP1 TDRD6 SOX7 LRG1 NDUFB6 GCH1 ATL2 ARSB RNF144B MT1G BLOC1S6 IFNGR1 SLCO4A1 IL1RAP CALR CMTM8 STEAP3 METRNL TARS1 STK17B DIAPH2 CTSL ASPH ABHD3 ENAM APOO UCHL1 ELL2 SMAP2 NUS1 PLXNA1 RDH14 FAR1 GUK1 FAS DNAAF1 SLC71A1 CLIC4 ANKRD28 GRINA TRAF3 CC2D2A SOCS6 PTGR1 ADAMTS14 SLC12A8 ARID5A FFAR3 SEMA3G NTSR1 SGMS2 TBC1D12 GLDN TEC STAT3 FAM20C PLEKHA5 NNMT CFI SLC2A5 SIPA1L2 IFNG CD274 PTPN12 HSPA5 STK38L LMAN1 GALNT1 SEMA6B TOP1 ARID5B BCL6 SEC61G CDKN2D SFXN5 MARCO DOCK4 ADSS2 RHEB NANS DRAM1 HMGB3 IFT70A SBNO2 JAK3 FAM151B CLIP1 LIPM CRISPLD2 SLC36A4 TM9SF2 CD163 S100A9 CDK2 CANX PPP1R3B SLC1A1 RAB11FIP2 ATP13A3 RIPOR3 RNF149 NBN ABHD17C ADGRE5 SURF4 HSPB1 HSP90AA1 TMEM176A STEAP4 FCGR1A GPR84 CCNJL VDAC1 ICAM1 SEC24D S100A8 SDC4 PSMA1 P4HA2 ACVRL1 MCF2 KRAS MAN1A1 RIPK2 STING1 UBE2J1 STIP1 CFLAR MUC1 TMT1B CHAC2 HAMP IFNGR2 DENND3 TMEM150B LRP8 ENTPD1 NIBAN1 PPP1CB FERRY3 SRP19 MVD SEC61B TEX30 GZMB MRPL1 ACVR2A SPAG1 POLR3G IQGAP3 LUZP1 BMAL2 IL18RAP ALCAM IL4I1 B4GALT5 KRT10 H2BC5 FAAH2 FKBP4 CRYBG1 SAP30 GLDC VASH2 HSP90AB1 TP53I3 GABPB1 TXN THBS1 HDGFL3 KLF9 RAB21 S100A10 CEBPD SPCS2 SRI KSR1 FES HS6ST1 PLOD1 ADAM17 RBM44 MET IQCE TPST2 PVR SIRPA SRGAP1 BATF NUPR1 ETS2 KCNE1 FFAR2 TCAF2 BMP8B GYG1 KBTBD8 FKBP5 CRTC3 DYNLT5 SLC35B1 PSAT1 GPN3 NTAQ1 MTCL1 SH3PXD2B SLC27A2 SRGAP2C SERPINB2 SH3GLB1 SGMS1 CTSH TXNL1 GXYLT2 AGPAT4 CARS1 LAMP1 FURIN TMEM38B CYP19A1 LPL NKIRAS1 RHOU SEPTIN10 LDLR FKBP11 SLC16A1 AHR IFITM10 RGL1 SPP1 GOLM1 NLRP7 SSH2 C15orf61 ERN1 SMPDL3A RGS9 ADM VCAN MTUS2 NMI KDSR SRPRB MAPKAPK2 UCHL3 COPS8 GLT1D1 LY96 NIBAN2 MPHOSPH6 HSD17B12 AK4 BCAT1 PTPN1 COXFA4L3 ADGRG3 NOP16 CLEC5A FCHO2 SFMBT2 MMP12 EPAS1 GNE MTHFD1L UBXN4 ABCB9 ROCK1 PIM1 PPARG UBE2D1 ACSL3 HSPA4 PABIR1 PLBD1 SLC2A6 CSF2RB CXCL13 EIF2S2 MMP8 PRF1 RTCA SH3BP5 SKA3 ECE1 HSCB BOLA3 IL1RN TSPO LARP1B NME2 TXNDC15 SLC28A3 MAGOHB MTHFD2 ZNF281 ALDH1B1 ACSL4 SLC39A8 DNAJB11 RASSF8 STAB1 RB1 IL6 ARHGAP31 UBALD2 DNAJC1 LRRC59 GGH HCK CD58 PHLDA1 GNG5 KYNU RRBP1 PDGFRB NUP210L GAS7 SLC25A24 LDHA GRK5 TLE1 EID3 RYBP SLC1A3 EBI3 CTIF PDIA4 FAM184A KIR2DL4 DSTN GOLT1B FAM120A MARCHF1 GNA15 PDE6H SEC11C MAD2L2 USP31 AK6 CACYBP S100A12 TAF4B HSD17B4 GGT5 WIZ TUBB6 TMED7 SLC41A2 TWF1 HPRT1 BCL3 ERMN HSP90B1 UTP11 HP GAR1 TWSG1 EAF1 COL24A1 NFKBIA NUDT15 FAM89A TXNDC11 FLOT1 RFK CADM1 UBE2M ACSL1 MVP UBE2V2 SAMSN1 AUH FNIP2 PEG10 PPA2 PTPN2 CHUK MAPK6 IL18R1 CISD2 PIM3 HAT1 TNFRSF9 BPI PRKAR1A SETD9 NFKB2 HRH1 IRAK2 DNAJC25 TSHZ3 DNAJC3 HMGCS1 GRB10 RARS1 YWHAG SPCS3 PGS1 LACTB FAM20A KHSRP MTHFD2L KLF5 VEGFA GOLPH3 NEDD4L NT5DC2 GORAB PIGA SELENOS AGFG1 ASGR2 RAB6A FLVCR2 RAPGEF6 PHC2 TCP1 TLE3 TNFAIP6 P2RY1 GADD45A ERP44 HK2 UGP2 CLEC4D MAP3K8 PPIL1 TDRD9 MBOAT7 FPR2 GINS3 LIG4 F2R RAB27A CYCS IWS1 GPR171 CRELD2 TMED5 PRDM1 CFAP54 DAZAP1 DEK SQLE BUB1 CD55 PRDX4 NECTIN2 C4orf46 TRIB1 MYBL2 BHLHE40 PYCR1 CASZ1 CCDC71L HIF1A MERTK JCHAIN RNASE2 TNIP2 CGAS ITGAM F3 STK3 PLOD3 SLC7A11 ITPRIPL1 UGCG UPP1 CMTM6 MYBPC3 SLC9A8 SLC3A2 CTSD HSPA1A LRRCC1 UBASH3B ITGA7 MTMR6 CLTC TM4SF20 GK PPA1 NETO2 BRMS1L RBM47 MFSD2A RIN2 DDX21 PSMD12 HSD11B1 FRMD6 SNAPC1 IER3IP1 TMEM97 SORBS2 MGAT2 DYSF RNASE3 MAPK11 YWHAH SPPL2A TRMT6 EREG ATP6AP2 HIPK1 PDIA6 CDK2AP2 MAP3K20 NEK10 TTYH3 KRT5 TRAM1 PLPBP EEF1E1 TNIP1 IL1R2 SLC35F2 LPCAT3 FADS1 TMEM70 CD163L1 YBX3 MCTP2 LONRF1 MRC1 LRRTM2 SCML1 UGGT2 BAZ1A MAP3K13 HM13 XBP1 CCL2 CENPU DUSP3 BASP1 CEBPB WDFY3 CD80 ANKRD22 IL1R1 SIL1 TBC1D15 LMNA DDIT4 KLHL2 FNDC3B PTS ITGB8 HECW2 LTV1 DSE IFI16 OSTC TXNDC2 SDC2 MANF SYAP1 ZUP1 LDLRAD3 NDFIP2 FBXO32 IL31RA GOLIM4 BOP1 NDUFC1 ACER3 RELB SRP54 KLF6 CKAP4 GTPBP8 NDUFAF5 SLC26A4 GK5 GPR35 CCT6A FABP5 SPATS2L VWA5A ADAM9 MAFF HLX PLIN3 PROK2 MT1H FHIP1B CA12 SLC7A5 POLE2 SPRED2 TBK1 FBXO30 IKBIP H4C9 FSD1L MCEMP1 IL12A PFKP TIFA CCL4L2 FLT1 CPD CYP1B1 GCA ITGA1 GTF3C6 ANXA3 HAS2 GALNT5 HRH2
Column: 12879_2025_11957_MOESM1_ESM.xlsx-S6a_genes-Unnamed_1

Genes (738): IER3IP1 RAPGEF2 GCH1 EEF1E1 TFG FFAR3 RNASE3 SAMSN1 FURIN TRAF3 HIPK1 KSR1 DDX21 FKBP2 HAT1 PSMA1 METRNL CD55 SKA3 LRP8 CCT6A GZMB NDUFV2 PIM3 CTIF ARPC5L DUSP3 CD274 GLDC SOCS3 HSD11B1 HSPE1 SLC7A11 LPAR1 UBASH3B SPATS2L LUZP1 NDUFB6 MET ST6GALNAC1 CFLAR RNF149 NT5DC2 UCHL5 TPM4 BASP1 NIBAN2 BRMS1L SLC41A2 PROK2 ITPRIPL1 MARCO YWHAH LTV1 SLC7A5 MAP3K13 JCHAIN PEG10 NANS SEC61B TRMT6 IFNG GMNN CTSB EMP1 UBA6 CRTC3 BATF SOCS6 RHEB CMTM6 RBM47 ITGA1 NEK10 BEND3 TM9SF2 ARFGAP3 FRMD6 PTGDS KRT10 BUB1 HSPA1A HIF1A IL2RA POLR3G FNIP2 PPP4R1 GADD45A CYP19A1 GNA15 DAZAP1 THAP2 NECTIN2 LDLR CLIP1 ADAMTS14 EBNA1BP2 PPP1R3B TMT1B IKBIP ACSL4 PLPBP MERTK F2R ARSB CHAC2 PPA2 ATP2A2 TAF4B SLC25A24 GLT1D1 ST7 GOLPH3 MCF2 NNMT GGH SPRED2 KRT5 PPIL1 MFSD2A ACER3 EAF1 PLXNA1 HAMP ACTR10 TPST2 HSPH1 PNPLA6 UPP1 USP31 HSP90AB1 FLT1 ERMN SOX7 TUBB6 SPCS3 IFITM10 LRTM3 NDUFC1 FKBP11 GRINA SEC11C RGS9 CLEC4E MRC1 KIR2DL4 GGT5 AREG MVP SRGAP2C LRRCC1 RFK SYAP1 ITGA7 LMNB1 HSP90B1 ZNRF1 TCAF2 GUK1 LRG1 DEK FBXO32 ETS2 GPR171 ST6GALNAC3 EHD4 COXFA4L3 HSPA4 GINS3 TWSG1 VASH2 EPAS1 GALNT5 UCHL1 GXYLT2 TRAM1 TP53I3 LPCAT3 SOD2 ANKRD28 PTGES SIAE NIBAN1 GRK5 VWA5A CRISPLD2 LIPM FABP5 MT-ND2 INTS10 KLF6 S100A10 C4orf46 CARS1 STING1 FCGR1A CTSL STEAP4 JAK3 PDIA6 NME2 PGS1 CGAS BMAL2 PCNP ASPH SERPINB2 HS6ST1 TNIP1 ACVRL1 LAMP1 PLSCR1 PLEKHA5 CLTC PPARG PTS SMPDL3A RARS1 P4HB YJEFN3 SRP54 PEAK3 RIN2 GPR84 TLE1 ERN1 GYG1 CALR AGFG1 LRRTM2 HSF4 CRYBG1 SLC9A8 ELL2 PRF1 IWS1 TNIP2 PDCL HP FCHO2 ELOC CLIC4 NMI ROCK1 TM4SF20 FFAR2 DENND3 HLX RAB7A TRIB1 FBXO30 VDAC1 CENPU C1D HSD17B12 NOP16 CD58 TLE3 ZUP1 PLOD1 ZNF281 SQLE RNF144B STX11 KBTBD8 LACTB NUS1 NUDT15 RDH14 HSPD1 PFKP TBC1D12 CEBPD RAB21 IL18RAP XBP1 CD163L1 SIRPA CKAP4 HMGB3 CANX LIMK2 SLC35B1 TM9SF3 TSPO ARID5B PELI1 GALNT1 SLC39A8 GCA AUH PIM1 MTCL1 CFAP54 SLCO4A1 UBE2V2 NDUFAF5 MAFF P2RY1 ADGRG3 AK6 PSAT1 MBOAT7 TNFRSF9 B4GALT5 SDF2L1 ABCB9 PLBD1 FAS COPS8 GPR35 TOP1 PIGA ABHD17C GPRIN3 ITGAM DNAJC25 MAGOHB ECE1 PABIR1 PRDX4 ASGR2 CCNJL MTMR6 MGAT2 UGP2 AQP9 IL6 IFNGR1 NTSR1 TIFA FAM89A PRDM1 IL12RB2 SBNO2 SLC1A1 HRH1 GK5 ERP44 TDRD9 LONRF1 SIL1 IQGAP3 IFT70A SLC26A4 FAM151B MCTP2 IL1RAP TCP1 UGGT2 SEC61G SRP19 PLIN3 C15orf61 FSD1L F3 AHR SLC2A6 CLEC5A CMTM8 ACSL3 SORBS2 ACOD1 NETO2 PDE6H CLEC4D PHLDA1 SFMBT2 TTYH3 LILRB1 KLHL2 FAM120A DSTN SCML1 PSMD12 HCK FPR2 BHLHE40 HAS2 KIFC3 HPGD IL1RN ATL2 TDRD6 KDSR WDFY3 ADAM9 STAB1 PHC2 FAM184A TNIP3 HYOU1 CYRIB LMAN1 ADGRE5 TBC1D15 SRGAP1 SLC36A4 FAM174B MXD1 SNX9 EIF2S2 NDFIP2 RIPOR3 IL12A TXNDC11 STAT3 PLA2G7 TEC CYP1B1 EFHD2 TMEM176A MAD2L2 KCNE1 CRLF2 UBE2M ADSS2 LARP1B MTHFD1L STOM FDXACB1 LDLRAD3 IL18R1 GOLT1B TMEM97 SRI EBI3 PPA1 MUC1 DNAJC3 SYTL3 S100A12 BCAT1 SGMS1 RAB10 PSMG1 RHOU MPHOSPH6 SEMA6B CTBS STK17B CD163 UCHL3 RTCA NBN ZBTB16 NUP210L TXNDC2 GORAB HPRT1 GNG5 RCAN2 PTGR1 NRDC KRAS PSMA6 DNAJB11 UBALD2 CASZ1 SNAPC1 CC2D2A TMED7 SAP30 BMP8B HSCB CSF2RB FKBP5 PDIA4 P4HA2 CDKN2D SDC2 SIGLEC12 CA12 SEPTIN10 FLOT1 AHI1 CISD2 SLF1 LRRC59 ARHGAP31 CFI MAPK11 GAS7 DRAM1 MYBL2 FAIM LPL CTSH ATP13A3 TXN DNAJC1 H4C9 DLC1 MAPKAPK2 PPP1CB CXCL13 SLC16A1 FAM241A TSHZ3 GLUD1 MTUS2 ACSL1 KCNJ2 NUPR1 S100A9 ARID5A BOLA3 ALDH1B1 ALCAM AGPAT4 SLC28A3 SEC24D GABPB1 HSPB1 MAN1A1 SFXN5 MCEMP1 SCN9A IL1R2 ABHD3 DYNLT5 NFKB2 PYCR1 KYNU SH3GLB1 STIP1 TXNL1 MT1G ETV5 BOP1 OSTC UBE2D1 PDIA3 SGMS2 PLOD3 SH3BP5 CPD ADAM17 TNFAIP6 MTHFD2L CPNE8 MYBPC3 PTPN12 LDHA GPR27 UTP11 MMP8 RAPGEF6 TBK1 CACYBP TMED5 IL31RA STX12 ENTPD1 SRPRB VCAN CTSD IL4I1 IFNGR2 PTX3 RHOB EID3 ANXA3 SPCS2 FADS1 UBE2J1 CHUK FLVCR2 SLC35F2 POLE2 SMAP2 MAP3K8 FZD5 RB1 SH3PXD2B RAB27A DYSF RAB11FIP2 HRH2 NEDD4L ETV7 GK SLC12A8 RYBP RIPK2 KLF9 TMEM70 HDGFL3 ITGB8 SPAG1 CADM1 BCL3 CD80 GAR1 APOO NFKBIA SURF4 RGL1 CCDC71L THBS1 NKIRAS1 SPP1 IQCE ACVR2A HSP90AA1 SLC71A1 TWF1 POMP CLEC6A TMEM9B FAAH2 MAP3K20 NLRP7 IFI16 SLC3A2 B3GNT5 LY96 STK3 UBXN4 MT1H GOLIM4 TEX30 MVD GPN3 RRBP1 SLC27A2 SKAP2 DOCK4 PDGFRB RBM44 FOLR3 AK4 ABCA1 ANKRD22 SDC4 HSPA5 NTAQ1 PVR CDK2 FAM20C MANF LIG4 BLOC1S6 HECW2 TMEM38B SLC39A14 SIPA1L2 SSH2 WIZ LMNA GTPBP8 EREG ISOC1 AHSA1 CEBPB PTPN1 ZMPSTE24 FKBP4 MARCHF1 HM13 CYTIP RAB6A DSE MT-ND5 MMP12 CRELD2 RNASE2 RELB SPPL2A DDIT4 BPI PCBD1 GOLM1 TXNDC15 TARS1 HIP1 HSD17B4 KHSRP UGCG PRKAR1A SETD9 ENAM YBX3 PACSIN2 MT-ND6 DNAAF1 CYCS H2BC5 IL1R1 SLC7A1 HMGCR BAZ1A ENPP2 FHIP1B SEMA3G TMED2 GNE HMGCS1 FES STEAP3 FNDC3B CDK2AP2 CCL4L2 VEGFA ICAM1 GRB10 RASSF8 PTGIR CLEC2B FAM20A SELENOS PTPN2 SLC1A3 HK2 FERRY3 DIAPH2 MTHFD2 KLF5 MRPL1 TMEM150B FAR1 YWHAG MT-ND3 STK38L CCL2 ADM GTF3C6 BCL6 S100A8 MAPK6 IRAK2 ATP11A MT-ND4 COL24A1 ATP6AP2 GLDN SLC2A5 TP53INP1
Column: 12879_2025_11957_MOESM1_ESM.xlsx-S6a_genes-Unnamed_2

Genes (646): GCSAM CCM2 WDR89 PDE7A RPL11 GTF2IRD2B RETREG3 NLRP1 AKTIP PMEL ALDOC TCP11L2 KDM5B TTN BNIP3 FAM8A1 SLC7A3 IL12RB1 RPS18 FAM13A MEF2C ADHFE1 IL24 HEXA SORL1 ALDH5A1 SEPTIN1 IGF1R RPS11 ZNF667 CD160 HLA-DMA PAFAH2 RBL2 BEX3 FNBP1 CYTH1 KLF1 SCN4A APPL2 FCRL1 C11orf21 RPL30 TLR10 ABAT INPP4A DRC2 GZMK SAMD3 CAT CAPN3 ZBTB20 KIFAP3 TMEM169 ZNF234 KLRG1 NIPAL3 EEF1A1 EPB41 ANXA11 MTUS1 NRIP2 ZNF860 GBP6 NFX1 SLC38A4 SERPINI1 ZNF420 CD37 EIF4B CD248 MAVS TTC12 FCRL6 PHF12 SSBP2 TBC1D4 CTDSP2 CCDC191 NKD1 TFB1M CARHSP1 MTMR8 CYB561D1 ASH2L MB21D2 ABO INPP5D TC2N MYO1E PECR QRSL1 ZNF69 ZBTB40 INPP5B TMEM229B TLDC2 ZNF671 SCML4 PTPRK MACROD2 C5 MCM7 TCEA3 ZNF33B ADNP OR52N4 FCMR ANXA2R EZH1 GJB6 FLT3LG GPR18 PUM1 NPIPB4 RNF216 SMYD4 KMT2A SLC22A5 ZDHHC24 NFS1 UBE2D2 THEM4 SPTAN1 TRANK1 EVL FGFR2 CERK KAT6B BDH1 ABTB3 ORMDL3 RMND5A CRB1 MPIG6B GOLGA7B GIMAP7 CREBL2 NPRL2 MAN1C1 OXNAD1 FBXW4 RPA1 MAML2 ADA2 SARM1 UBA7 RPAIN RPL31 CD3G CRLF3 MUC20 ALS2CL CASK NR3C2 CD3E PPOX TMOD2 SOCS7 ITLN1 RPS4X PLEKHH2 RANBP10 TCL1A CPSF6 DCAF5 GCNT4 MOB3B DDX42 PYGO2 YPEL4 CCDC141 EEIG1 SLC6A16 HSPA1L LGALS2 RPS14 RNF214 BTN2A2 ZNF862 RPS5 DSC1 SORBS3 HLA-DMB LYRM9 CEP250 TASP1 ZBTB24 RPS27A TRABD2A ITGB7 CCL5 RPL5 ZNF589 PAIP2B ZNF395 DRC3 SYNE1 KIAA1328 NDE1 GPM6A TMEM131L ACACB GAS2 LYRM4 COL19A1 PLCL1 ZNF284 FAM117B SPTBN1 PCDH1 DOCK8 CBY1 PACS1 CD4 TAGAP RGL4 SPDYE5 ACSM3 NR1D1 AAK1 SYNPO PIAS1 TPGS2 DDB2 STRADB DEF6 SNRK MYH11 TJP3 BTN3A3 CYFIP2 NIBAN3 ARID1A TESK2 CRIP3 TRMT10B GABPB2 CHI3L2 ESYT1 LRRN3 MAL DNHD1 TTC21A SKAP1 MORC2 ERP27 LEF1 SLC7A6 PDE6B MTERF4 EXOC7 AKAP7 RTL10 SETD1B PPIE DAXX NFATC3 OCIAD2 RPL4 B4GALT3 OCM CEP85L STX17 CTC1 CYB561A3 PLD4 ZNF875 LETMD1 DCAKD SLC16A10 FXYD7 LRRC28 NLRC3 AXIN2 SLC25A45 CTCF VPREB3 SCNN1A P2RY10 CLEC2D XPNPEP2 OXA1L SPDYE2 DPF2 ADAM28 GDF11 HECTD4 QARS1 PLCL2 STN1 ZNF554 P2RY8 CD3D BACE2 PCSK7 SLAMF1 DHRS1 CNST RPL23 COG4 JUP MORN3 RPH3A RPS12 RETREG2 KCNH8 ZC3HAV1 ANKRD44 SEPTIN6 CREB3L4 DHRS3 BTN3A2 CD40LG CIITA MRTFB BACE1 FBXL20 FMNL3 MRFAP1L1 ZDHHC23 DGLUCY PIGG ELAPOR1 NPAT PPT2 CHMP7 FAM219B ZNF592 POLH ABLIM1 RBMS3 EPHB6 TRAF3IP3 DNMT3A SULT2B1 RBM43 KRT2 HDAC9 SLFN12L ATP7A ITGAD ZNF263 REST MLLT6 KLF12 ARRDC2 GATAD2B PDE9A DNAH6 ZNF44 RPL10 AKR1E2 BCL11B LDHB ZNF563 NMUR1 KCNIP2 TGFBR1 CAMK2G NFRKB KIF2A APEX1 PM20D1 MLXIP PMFBP1 COX15 SLC27A5 KIAA0040 PSD4 SEC14L2 ACSF2 CD96 DET1 PLXDC1 RPS27 ANK1 TPCN1 AK5 LDLRAP1 PLAAT4 SHISAL2A PGAP2 NOL9 HEMK2 KLHL14 MBNL3 U2AF1L4 ABCG1 ZNF318 CXorf65 NHERF1 OVGP1 ADGRE3 GRAP2 DRAM2 CNR2 TMEM245 RBMX FAM171A1 KDM7A NRCAM SNRNP200 TRAT1 CRYBG2 SFI1 TRIM56 C2CD2 VAMP1 ZNF652 MARF1 EPHA1 COQ10A ABCB7 ZMYM3 CLMB SIRT4 ZNF275 ZNF836 PTPN4 ACAD10 LTA PCYOX1L SYPL1 STK38 ITPR1 BACH2 MIDEAS SH3KBP1 ARHGAP32 CA6 TAF15 ARHGAP15 FHIT LY9 FLNB NREP EPHA4 VSIG1 C11orf65 CACNB2 TMEM63A HLA-DOB BCL2 TARBP1 KIAA1671 NCALD TMEM45B MMP24 MAP4K2 ARHGEF6 NOG ACADSB RPUSD4 CD52 NAA40 ADGRD1 CNN2 RPL12 KCNMB4 TBX21 TNFRSF10A LIX1L CFAP57 GALT BCAS3 ARMCX5 PIP5K1B CYSLTR1 FIS1 APOBEC3D TNRC6B MAST4 NPIPB15 CD79B MFNG RPL23A CNPY4 S1PR2 GON4L KDM2B ARHGAP25 TIMCC RFFL TRIM66 SLC40A1 UBASH3A SNED1 C2orf68 SIRPG CHURC1 PPP1R21 EDC3 ZNF346 CTSK NDRG2 CDIP1 EPPK1 CDR2 AP1G2 LRP6 MTA3 VIT NBEAL1 TRAK2 FCER2 CD1C LIPE MTNAP1 SNX29 XNDC1N SIGLEC1 LTBP3 BTN3A1 ZNF641 FBXO46 SUSD3 CDHR3 NFATC2IP CSGALNACT1 ZNF143 TRIM4 RPL3 DRC9 IFIT1 MFGE8 TRIM32 FNTB MMS19 IL16 JAML IL36A RPS16 ANKH MTRFR RBM5 INTS4 ZBTB4 TESPA1 GANC LBH WNT7A SSBP3 DNAH1 PLCG1 DENND2D DOP1B RPL34 ZNF506 TRAPPC2L GSTM2 ITFG2 IL23A HLA-DOA DPH6 LTB PBXIP1 EPHX1 GLG1 TAB2 TSPAN33 TATDN2 ABCD2 PCNX2 SPPL3 NIN BEND5 ACCS ARRDC5 ZNF823 GIMAP2 TMEM204 GAL3ST4 VAMP2 MFHAS1 RCAN3 TTC39C SUMF2 NMT2 CENPV DGKA LPIN2 ZNF609 BBS9 ZNF512 ERCC5 AFF3 UTRN ADAM23 ZNF827 ADD3 NIT2 RAB37 DHX16 APOL3 HMG20A ERCC6L2 MAPRE2 KCNQ5 RPL19 SPAG8 ARHGAP17 TMEM268 MACROH2A2 SLC5A5 NELL2 SIAH3 AMIGO1 PRDM16 TMC8 ST6GAL1 GPRC5B NUDT3 RPL13A CDK6 TMEM219 FBXO41 KLHL3 NCR3 CARNS1 GSTK1 CAMK1D BCL9L USP54 SALL2 POPDC2 GPA33 CLEC17A HVCN1 MMP19 CNTNAP2 MLLT3 PASK DPEP2 EIF3L RBM3 DIP2C ZHX3 SEMA4C CRYM SNX22 DOCK9 YPEL2 RACK1 PIGL PLA2G2D
Column: 12879_2025_11957_MOESM1_ESM.xlsx-S6a_genes-Unnamed_72

Genes (646): ANKRD44 KIAA1671 CLEC17A HLA-DOB CNN2 ACADSB CNR2 ZNF836 RPL30 POLR2J3 ZDHHC23 RPL34 SCN4A SCML4 CYTH1 MTMR8 RPL23A ZNF592 SEC14L2 IL12RB1 PPIE ALDOC CARHSP1 PIGL SKAP1 SNRNP200 TBX21 NCALD PLXDC1 CTSK TSPAN33 MAML2 ZNF69 FCER2 ZNF143 NUDT3 TTN KCNQ5 UBASH3A SUSD3 PMEL SETD1B TESK2 DNAH6 ARMCX5 MYO1E ST6GAL1 MUC20 SUMF2 SPPL3 MB21D2 POPDC2 DRC3 ZBTB4 IL16 APEX1 TLR10 TMEM245 SPTAN1 GAS2 CRIP3 LGALS2 DSC1 PDE9A PLEKHH2 CTCF HSPA1L S1PR2 GATAD2B STK38 PTPN4 CDIP1 PDE7A ADAM23 OXNAD1 RPS16 AKAP7 ZNF641 NPRL2 SLC7A6 ACAD10 DEF6 ZBTB20 LY9 NIT2 IL23A ADHFE1 IL24 RAB37 NDRG2 GIMAP2 ACSM3 GCSAM RMND5A CREBL2 GPM6A EPHA1 CENPV ZBTB40 CCDC141 CCL5 ACACB ZNF33B MCM7 RPS5 TMEM204 BTN3A1 SPAG8 TMEM169 COX15 ARHGAP15 BCL11B CPSF6 LIX1L ASH2L AXIN2 CRYBG2 MFHAS1 EXOC7 FNBP1 DENND2D CA6 DPF2 CAT UBE2D2 FAM13A VAMP2 APPL2 REST ALDH5A1 TIMCC CEP85L ITFG2 CNTNAP2 STX17 LTA PAFAH2 ZNF563 STN1 CRB1 SLFN12L SARM1 GLG1 KLHL14 RPL10 CYFIP2 KCNH8 CIITA CHI3L2 DOCK9 TASP1 ZNF827 LYRM4 COL19A1 KRT2 SLC27A5 SFI1 CYSLTR1 NELL2 RPL3 MACROH2A2 EPHB6 TRIM32 TCEA3 TRMT10B QARS1 ALS2CL PCSK7 IFIT1 TNRC6B TPCN1 NFX1 CDR2 SYNE1 VAMP1 BEX3 LRRN3 WDR89 LDLRAP1 CERK NMT2 ZNF395 ITLN1 TRAPPC2L GPA33 GCNT4 NLRP1 CBY1 EEIG1 RBMS3 NOG UBA7 NDE1 RACK1 CARNS1 NIN DOCK8 RNF216 C2CD2 RPS27A MFNG ZNF420 NMUR1 TRANK1 CYB561D1 ABAT AKR1E2 CLEC2D APOL3 DOP1B PM20D1 MMS19 EZH1 CD52 ZNF284 ACCS TRIM66 MYH11 DPEP2 NBEAL1 KIFAP3 GON4L CD37 NKD1 RPL19 SSBP3 C2orf68 GPR18 NREP TRIM56 DNHD1 KDM7A ZNF667 SIGLEC1 PGAP2 EIF4B ABCB7 BTN3A3 EDC3 DCAKD ERP27 RFFL MAL TRAT1 TLDC2 NR1D1 SYPL1 DPH6 BACE1 EVL NLRC3 FLT3LG GJB6 MTERF4 TRABD2A SIRPG RPS11 C5 LBH DDX42 CFAP57 DHRS1 CD40LG ERCC6L2 RPL5 ABTB3 ARRDC2 SLAMF1 SNED1 PLCL1 PMFBP1 SNX22 ZHX3 SAMD3 HEXA P2RY8 FBXW4 SLC25A45 TTC12 MMP19 CD4 AKTIP TAB2 SLC38A4 FBXL20 PBXIP1 USP54 HLA-DOA ZNF318 FAM219B HLA-DMB GSTM2 UTRN C11orf21 RPUSD4 ZNF275 RPS18 CD3G EPB41 KLF12 PACS1 MRFAP1L1 CDHR3 CXorf65 HMG20A TGFBR1 DRC9 MTNAP1 LETMD1 RBMX SLC16A10 CAPN3 BCL2 NPIPB4 RTL10 RBM43 ARID1A SLC7A3 VSIG1 TMEM268 SPTBN1 RPAIN PUM1 AFF3 ADGRE3 ARRDC5 ZNF862 BDH1 EEF1A1 PSD4 NR3C2 PAIP2B PRDM16 TPGS2 LEF1 SNRK INTS4 YPEL4 SOCS7 ADGRD1 NFATC3 VIT FHIT MLXIP PIP5K1B INPP4A PLA2G2D COQ10A CAMK1D BEND5 FBXO46 ZNF554 IL36A LRRC28 HECTD4 FMNL3 JAML TC2N PLAAT4 CYB561A3 RPS4X GALT RPH3A MORN3 TARBP1 CD160 TTC21A CTC1 OVGP1 ZBTB24 RETREG3 LIPE PIAS1 AMIGO1 DGKA ZNF609 MTA3 SORL1 TMEM45B FIS1 FBXO41 NOL9 PLCG1 CD96 KDM2B DCAF5 CD79B FAM117B P2RY10 EIF3L BACH2 B4GALT3 CLMB HLA-DMA MAN1C1 TMEM229B ZNF652 DAXX KCNMB4 TMEM131L SPDYE5 SERPINI1 KDM5B FCRL6 CNPY4 KLRG1 CRLF3 INPP5B PLD4 GSTK1 TRAK2 EPHA4 CACNB2 ZNF44 HDAC9 LPIN2 CTDSP2 SULT2B1 NCR3 FCRL1 LRP6 RANBP10 RBL2 MPIG6B MAP4K2 KLF1 PIGG CREB3L4 ADAM28 CHURC1 RETREG2 FLNB SEPTIN1 DRAM2 BCAS3 SALL2 ERCC5 NRCAM MTRFR CD3E TFB1M TESPA1 QRSL1 GTF2IRD2B CD3D CASK ORMDL3 NFS1 SORBS3 EPPK1 MARF1 RPL23 ZDHHC24 MLLT6 ANKH RPS27 FAM171A1 TMEM219 GANC C11orf65 FAM8A1 TMEM63A SLC40A1 CNST TAGAP MFGE8 RPA1 SCNN1A AAK1 PPT2 GBP6 PECR TNFRSF10A PCDH1 POLH PPP1R21 ARHGEF6 XPNPEP2 OCM FGFR2 PTPRK COG4 SEMA4C CSGALNACT1 THEM4 BTN2A2 ANK1 SSBP2 NAA40 ARHGAP17 CCDC191 GIMAP7 HVCN1 TAF15 ACSF2 ITGAD RPL13A DHX16 CRYM SIRT4 CHMP7 NHERF1 GRAP2 ADD3 OR52N4 MEF2C KIF2A APOBEC3D MLLT3 ZNF234 ZMYM3 ADNP GDF11 FCMR OCIAD2 TCP11L2 TBC1D4 BCL9L GABPB2 ADA2 KLHL3 RPL4 DGLUCY IGF1R NPIPB15 AK5 EPHX1 PASK RBM5 CCM2 RBM3 ANXA2R DNMT3A SH3KBP1 LTB KCNIP2 MAST4 INPP5D MAVS MMP24 TMOD2 ZNF506 ELAPOR1 NFRKB SEPTIN6 TATDN2 DHRS3 SPDYE2 DDB2 BBS9 CD248 TCL1A ZNF860 NFATC2IP KMT2A PYGO2 TTC39C ABCD2 BTN3A2 CD1C GAL3ST4 MAPRE2 ABLIM1 ZNF346 SLC22A5 TRIM4 ABO TRAF3IP3 RNF214 YPEL2 RPS12 PCNX2 VPREB3 SIAH3 ESYT1 JUP RCAN3 SLC6A16 RPL31 PDE6B ARHGAP32 CDK6 MBNL3 RPS14 TJP3 TMC8 ZNF823 MTUS1 SNX29 ZNF263 NRIP2 SLC5A5 LTBP3 PHF12 MIDEAS ABCG1 FXYD7 KAT6B GZMK NIBAN3 OXA1L RPL12 ITGB7 ARHGAP25 MORC2 DET1 RPL11 PLCL2 ZNF512 AP1G2 BACE2 NIPAL3 RGL4 KIAA0040 GPRC5B LYRM9 ANXA11 WNT7A KIAA1328 SHISAL2A ZC3HAV1 STRADB DRC2 DNAH1 CAMK2G MRTFB CEP250 MOB3B HEMK2 PCYOX1L FNTB BNIP3 ZNF671 SYNPO LDHB NPAT SMYD4 MACROD2 U2AF1L4 ITPR1 PPOX ZNF875 GOLGA7B ZNF589 ATP7A DIP2C
Column: 12879_2025_11957_MOESM1_ESM.xlsx-S6a_genes-Unnamed_73

Genes (73): PELI3 E2F7 PTGS1 IL21 C1QC PLS3 HBD SELP CIT CLEC1B HBM H2BC11 HBA1 TMT1B GATA1 ITGA7 SCD HBG2 PCYT1B PSRC1 H3C10 C1QB CCR5 AHSP MGLL TMC5 GPNMB TNS1 KLF1 CTTN ORC1 SMOX SPARC MPP1 MPV17L PIMREG ABCC3 PDZK1IP1 SPDYC TMEM40 CA1 MYL9 TRIM58 HBB REXO5 LTBP1 CMTM5 CTLA4 FAXDC2 LAG3 GDAP1 RNASE1 C1QA CAV2 MYLK SELENBP1 IL10 ALAS2 KIF15 XK ABLIM3 ITGB3 SPC24 BCL2L1 CXCR6 ITGA2B ACRBP TREML1 SPATA3 MPIG6B HBA2 MYL4 SLC4A1
Column: 12879_2025_11957_MOESM1_ESM.xlsx-S6b_genes-Unnamed_1; 12879_2025_11957_MOESM1_ESM.xlsx-S6b_genes-Unnamed_2

Genes (23): TNFRSF11A CCL2 IL18R1 TRIM44 PLAAT2 NLRP7 SERPINF1 NEGR1 HPGDS TGFBR2 DNASE1L3 ZMAT4 NPIPB6 FHL1 CLEC4C ZNF10 EPHB1 KIF21A PTGDS IL1R2 LTK FCER1A NPIPA5
Column: 12879_2025_11957_MOESM1_ESM.xlsx-S6b_genes-Unnamed_72; 12879_2025_11957_MOESM1_ESM.xlsx-S6b_genes-Unnamed_73

Genes (1310): SPPL2A UQCRC1 TXNL1 TNIP1 ITGB8 H2BC12 CDKN3 ADM ARHGAP11A FANCI LPAR1 CCL23 SGMS2 POLE4 NPTN SNX5 HSPD1 POU5F1 FFAR3 LGALS3 ERP44 KDELR1 PTPN2 MBOAT7 GMNN HSBP1 TKTL2 GSTM4 SLC6A12 MGLL KMT5A CDKN2D MND1 CORO1C CYP1B1 PLS3 TFRC CMAS SELENOS SRGAP1 FICD VDR MPP1 BCKDK CFLAR FBN2 SPC24 EIF4E TCAF2 DNAAF1 CD63 HYOU1 SBNO2 MCOLN1 PRKAR1A FLVCR2 DNAJC3 ORC1 H2BC4 NMI KLF6 MTFR2 GINS1 INTS14 DRC4 SNX10 RELB REXO5 IFNGR1 XYLB MAP1S PLSCR1 POP7 KIFC1 CFI CISD2 SLC25A19 FSD1L TPD52L2 SLC35B1 ADCY3 PTTG1 RNASE3 CDCA8 UFD1 RUSC2 BLM AURKAIP1 NACC2 BACH1 KRT7 CTSD PRC1 SIAE SPP1 CALU CDK2AP2 FES STIL DPH3 PDZK1IP1 DIAPH3 KCNK13 RHAG UCHL3 TNFRSF1B ZNF746 ASF1B HIF1A RAB31 SKA3 GABPB1 PSMD14 APOL1 MAFG NRDC TMEM176B ADAM17 MAPK12 ZWINT SLC35F2 C17orf58 GNAI3 PRKAR2B WDFY3 ZW10 GAS2L3 DCLRE1B SIGLEC11 VWA5A P2RY1 SIGLEC10 AGFG1 CLPB PDIA4 H2AC6 NFE2 LAIR2 DLC1 C3AR1 HBA2 NDUFAF1 PTGR1 ITPRID2 KIF15 SELENBP1 ID1 RAB6A LRRTM2 SUCNR1 SELP USP49 PRDX4 ICAM1 ARHGAP31 HMOX1 VASP HBB TEC ABLIM3 ECHDC3 LDHA HMGCR RRP12 SQLE LY96 CLTC SFMBT2 F2RL1 H2BC15 RASGEF1A HP PLOD3 ATP2A2 FABP5 SCD CEBPD CDK1 XRN2 NT5DC2 ZMPSTE24 AURKB CXCL13 TIMP2 ZSWIM4 ACAA2 MKNK1 TDRD9 IRAK3 FLOT1 NDUFC1 PRKCD DERA RAB27A MCM4 GPR27 LILRB3 IFT70B YBX1 ELL2 FGR PLXNB2 CLEC6A TNFRSF9 MCM6 LILRA1 BRCA2 NOP16 ACP2 KIF20A FBXO6 GNPDA1 ATP6AP2 PPM1N TMEM150B ADAM9 HROB FADS1 S100A8 RFC3 ESCO2 H2BC11 ACP3 PPARG PBK RAD51AP1 SMPDL3B MPV17L MSMO1 RTCA UBE2A GOLIM4 DOCK4 TMEM176A LRRCC1 HSP90AA1 GPRIN3 SLC25A25 MELTF LGALSL IFIT1B TLR1 YARS1 MAN1A1 ACTR10 FAM20A PROS1 HCCS ANKRD50 PLIN3 NLRP6 VCP RAC1 TMEM33 GPR171 CRYBB1 CDCA3 KCTD12 KSR1 SLAMF7 TUBA1C CYP19A1 YIPF1 SLC8A1 STIP1 LILRB4 TMTC1 HK2 TAGLN GPR84 F13A1 WSB2 ETFA MTX1 CSTF2 UBE2J1 POLE2 NEFH PRDX3 KCNN3 C2 BIRC5 TXN GRINA NUSAP1 C1QC TIMELESS FAM50A ENPP2 GTSE1 SGO2 EMP2 VMP1 CENPW SPATS2L PLPP3 ASGR1 IGFBP6 PTX3 TK2 PCBP1 CLSPN ARPC5 CDK2 NAA20 IL21 PTGES H2AC13 ETFB GASK1B ALOX5 ASAP3 RAB13 MERTK DENND3 GNB4 SOCS6 RAB32 MAF H4C9 SPRED2 CDC20 RNF135 ST6GALNAC1 KIR2DL4 UAP1L1 GINS3 POLQ TROAP PCLAF SMAD1 QPCT KEAP1 CCNE2 SLC17A9 KIF4A P2RX4 MS4A4A RBM45 CENPO DNAJB11 SNF8 ADPRH NAMPT EGF AICDA GYPA AHSA1 TOLLIP RTL8C STING1 HSD17B4 MAPKAPK2 SNRPA CC2D2A TCIRG1 ACER3 DDX59 PPA2 GADD45GIP1 CACYBP UCHL1 UGP2 VNN1 METTL1 RIPK2 H1-5 CD274 CKAP2L KIF13A MTRF1L CR1 CXCR6 TNIP3 PMVK H2BC21 IL15RA TCEAL9 SUCLA2 CPEB4 MT1H MMP12 TTK RNF19B PDGFRB FADS2 EZH2 HAVCR2 ACVRL1 CREG1 TP53INP1 CANX TRMT6 GLT1D1 SLC27A2 WARS1 NDUFV2 KNL1 ARSB PPP1R3B AFMID SPTSSA SH3PXD2B PDK4 MKI67 PCBD1 BID LUZP1 EIF2S1 CYSTM1 TRIP12 PARPBP SPAG5 TRIM58 MGAT2 CASP3 EDNRB GYG1 ST7 LDLRAD3 DTL RNASE1 CSF2RB CYBC1 MARCHF1 PPP1R17 PDIA6 HPSE TTF2 NFKBIE CCNB1 PRDM1 NINJ1 IFNG NEDD4L ACSL5 ADGRG3 SLC12A8 NUF2 CMTM6 UGCG CHAC2 CDKN2B INSL3 TMEM120A ATP6V1C1 LRP1 GSTO1 LMAN1 NUDT16 PGD LRRC59 YBX3 MYO7A LRRK2 HK3 CTLA4 TNS1 KCNJ2 CYRIB GK TRPM2 TPM3 NASP ATP13A3 YTHDF2 GDE1 CCDC71L PLPPR2 TPX2 NETO2 PGRMC1 SHCBP1 THBS1 CIT MPO KRAS H2AC16 CLU MYOF PSMD1 LPCAT2 LTBR BCL6 HRH2 MAD2L2 NABP2 PACSIN2 HMMR FAM151B B9D2 TYMP ANKLE1 H3C8 DSE DARS2 ADD2 TXNDC15 RASGRP4 C1QA NIBAN1 SECTM1 H2BC5 MFSD2A HMGN5 PSMA6 PYCR1 DHCR24 IL10RB CDC42BPA NDC80 SLC15A3 FGD6 RAB29 LILRA5 NPL MCEMP1 POP4 TANK ACSL4 COTL1 SETBP1 ASPM LHFPL2 IFNGR2 SDC1 TMEM167A SPC25 PARP9 BUB1B LGALS1 ORC6 SLC43A2 YWHAE MGST1 WDHD1 CD163 FMNL2 TMTC2 NFKB2 NFKBIZ SLC28A3 GPD2 CAPRIN1 SLC7A5 ELOC IL2RA SNCA MYL9 GNS MRPL3 TUBB6 GINS2 BEND3 STEAP3 RAB42 FPR1 CREB5 GCA RRM2 FOXB1 VWCE USB1 RFK FURIN SLCO4A1 NBN PHLDA1 TRIM36 BMAL2 HSPA5 TBC1D8 KIF18A ITSN1 PLTP KYNU HBG2 MYDGF TIMP1 GPX1 SKAP2 NOD2 SEC11C ADAMDEC1 ACADVL MCM2 ATPSCKMT DUSP3 CCRL2 E2F7 CD9 HSP90AB1 SMAP2 VIM NARF EIF2S2 TTC7B FLT1 HRH1 JPT1 MYBL2 NAIP AIFM3 TBC1D12 CDC6 FUT4 DKC1 AARS1 CNTLN ITPRIPL2 CD36 SLC2A5 NFE2L1 C4orf46 TNS4 CHI3L1 CPSF3 PRR11 DNA2 STXBP2 SPCS3 PCTP DCAF12 GDAP1 SCARF1 MYD88 VCAN FAM241A MIOS ZFP1 CDCA5 TM9SF2 S100A3 ERI1 PSMD12 TCP1 CANT1 BCL3 LILRB2 THEMIS2 ITGA9 GNA15 MARCHF2 IMPDH1 TMEM144 RRBP1 MTHFD2 PSMD8 CDC25C SULT1B1 HDAC4 CLIP1 ZNF687 NFKBIA PRRG4 CEBPB F2R IQGAP1 PLA2G15 CLEC1B PLEKHG2 GPR35 FKBP1A H3C10 CCT5 GTF3C6 ASGR2 KIF3B DRAM1 WSB1 FAH MITF SLC39A4 TTYH3 ZNF267 PLA2G4A NUS1 ANXA5 OSCAR ADGRE2 CCT6A ABCB9 OLFML2B ZNF438 HIGD1A SRI CSTB CPNE8 ABHD2 PLXNC1 YWHAH STRIP2 PSTPIP2 GCKR CDC42EP2 FEN1 MELK TSHZ3 PAK1IP1 VDAC1 LACTB ARF4 TFE3 KIF23 PANX1 HJURP CNDP2 NLN TBK1 SNX8 SLC1A3 CDC45 ANXA3 GPR162 KLF11 TIFA ERG CENPM SRP54 DSC2 CA12 HOXA1 GRB10 PYGL TPM4 UTP11 CCDC150 CYRIA ST6GALNAC3 WDR62 LIPM DPP3 HIP1 TICRR CTSA LRRC25 SLC71A1 YWHAG ENO1 CHST15 UACA P4HA2 TRPM4 G6PC3 BCL2L1 LMNB2 VAV1 CCNE1 BATF MPIG6B UPP1 SPATA6 RFC5 FFAR2 RCAN1 TUBB CD163L1 EBI3 HSP90B1 TNFAIP2 GCH1 ECT2 PPP4R1 MVP PEG10 FNDC3B GALNT5 DTNBP1 STOM BAZ1A HM13 HSPA4 CTSL PPIL1 IDH1 MAP3K8 LY6G6F SLC36A1 IFT70A CALR SLAMF8 SLC25A37 PSEN2 SIPA1L2 GUCY1B1 PSRC1 PNPLA1 RIN2 LMNA RGS19 CCDC88A IQCE BUB1 RGL1 RALB RRAGD CTSH DEPDC1 PLK4 TP53I3 STYXL1 FRMD4B TRAFD1 UGGT2 JDP2 CAPZA2 RIPOR3 ALAS2 TRNP1 FPR2 SRGAP2 SDSL TRIP13 GNG5 MCMBP LAPTM4B SH3TC1 RCN1 ADGRE5 E2F1 PHC2 TMED2 TNFRSF18 FCHO2 EIF4G1 RNF149 SLC3A2 FAM89A PELI1 CPD PHTF1 GLO1 FAR1 CRELD2 HECW2 TARS1 RBBP8 SMPDL3A FAM89B PPP2R1B ALDH3B1 ANKDD1A TSPAN17 DOCK5 HSCB E2F2 CENPL PRF1 PREX1 CADM1 SIRPA SLC7A1 EFHD2 RUMY2 ELOVL7 STAT3 SSH2 NCAPH TOP2A MAPK6 SLC2A6 ERI2 NQO2 CEP55 SLC39A14 ITGB1BP1 CD151 SLC29A1 SIL1 ACOXL GALE C1QB PIR FKBPL PTGIR MCM5 PPA1 CENPU EPB41L3 GZMB TLR2 OR7A5 SLC39A6 GYPB TNFRSF10C ACOT7 MCM10 SLC16A1 IL6 PCYT1B RAPGEF2 TNNT1 B4GALT5 NCAPG LPCAT3 CETP XK FCRL4 KIF14 NAPG SNRNP25 SURF4 ATP8B3 FZD5 EHBP1L1 IFITM10 NKAPL TUBB4B CLEC4D GNGT2 CRISPLD2 RHBDF2 DMXL2 SLC39A1 CYBB SIGLEC14 TM6SF1 TUBA1B LEPR DDAH2 ETV5 CEACAM4 SLC12A9 HBA1 PDLIM7 GATA1 MDM2 SLITRK4 PSMG1 GLUL DCTPP1 HSD17B12 DYSF MTHFD1L NUPR1 FCGR1A CASP5 FERRY3 SCCPDH CGAS NECTIN2 ALDH1B1 SLC1A5 SLC30A1 GTF3C4 NME1 RCAN2 NDST1 COMT GALNT1 KIF11 JAK3 AHR LIMK2 SPARC S100A12 PLB1 CENPE ELMO2 ADAP2 MYBPC3 AP2S1 DEPDC1B MLKL SLC11A1 CARS1 PDCL ALDH1A2 SEC24D SLC16A3 FBP1 MARCO POC1A BRCA1 TMEM255B LPL SPHK1 HSPE1 SLC26A4 LRG1 CEP15 TUBG1 KCNK5 RAD54L SLC25A20 LMO2 SLC39A8 CENPN TMEM70 PTAFR PLBD1 PPP4C CCR5 ADGRE1 PTMS HAT1 FAS HPRT1 NTAQ1 RRAS KIF1B COL24A1 ZMIZ1 NEK2 ACTB ANKRD22 IL10 PRDX1 MFSD1 DSCC1 CMTM5 RAB10 PRMT5 AGPAT3 HDGFL3 STEAP4 GGH ICMT ATP11A HCK S100A10 DOK3 LAT2 PIK3AP1 AP3D1 SLC4A1 RYR1 KREMEN1 VSIG10L SNX9 SQOR HAS2 AURKA TIPIN TFEC ANKRD28 LMOD3 EMP1 SLC31A2 BOLA3 MRPL37 MMP8 PVR MCTP2 CASP7 TRIB1 SH3GLB1 SEC23B POR FKBP2 SKA1 MRAS SLC2A8 RAB7A S100A11 TMEM38B LONRF1 FBXO5 KCNE1 CDK2AP1 RNF144B AK4 RACGAP1 TAF4B E2F8 KNSTRN H4C8 IGF2BP3 CALM3 MXD1 ERMN CDC25A CD180 GUK1 BCAT1 EAF1 CLIC4 HYAL3 ITGA7 MYO7B CA1 TMIGD3 CLEC4E CTSB SAMSN1 MARCKS NUCB1 VPS37C ABCA1 FKBP5 BTBD19 CD80 P2RX7 XIRP2 CTTN MAPK10 TNFAIP6 BATF2 NUP62 IQGAP3 MAP3K20 SHKBP1 NELFE TSPO PTPN1 ETFDH KLHL2 HBD CLMN TRIM10 PNPLA6 SMS IL31RA ZEB2 ATF5 NIBAN2 GOLPH3 DOCK1 TXNDC17 HDLBP UBE2C FAM114A1 FKBP4 WDR41 LRP8 HMGB3 CYFIP1 CAPZA1 H2AC14 TRMT10A TPST2 P4HB LDLR MLH1 ZNRF1 F5 GGT5 LILRB1 ENTPD1 CLTA MSRB1 PLOD1 HSPA1A TMEM97 TMT1B CKAP4 SPI1 PTGER2 PLK1 CHAF1B ASPHD2 SMIM15 SYT11 ZWILCH ARPC5L ANXA2 KBTBD8 LYN PAICS CFAP54 PLPP2 STK3 TOMM40L TMEM53 HAMP GPN3 TRPS1 LAG3 FUCA2 HMGCS1 HNRNPAB ARID5B STAB1 PIM1 EXO1 CD58 EBNA1BP2 HPGD EME1 RB1 SERPINB1 FAIM2 TIPE3 HASPIN CDCA2 UBXN8 H2BC7 DCC KIF2C PPBP MAPK11 PCNA RARS1 FAM20C TLR8 TRAIP CCL3 CENPF SDC3 MT2A CIBAR2 PIMREG FKBP11 DHFR SLC43A3 PFKP LYRM1 SLC9A8 NDFIP2 STX12 TNIP2 GNE PTPRJ ATP6V0B NCF1 SEC14L1 SNX18 MT1G IMPA2 CHEK1 RFC2 SLC25A24 FAM174A TMED5 GLA FAM184A ETS2 SDC4 LACC1 TWSG1 GLDN TCF19 NRAS SH3BP5 BTG3 PIM3 LILRA6 UBE2D1 ACTR3 PSAT1 TK1 RBM42 DLGAP5 FHIP1B POMP GLUD1 GSR ETV7 MPDU1 ETV6 H2BC13 PGS1 PLPBP C3orf70 SH3BP2 CPT1A SMOX CCNB2 AGPS SMCO4 MTARC1 DDX21 H2BC9 THAP2 MUC1 ATP6V1B2 LILRB5 ANP32E ACSL1 STX11 ZBTB32 RHOB SOCS3 TYMS STON2 LMNB1 ANLN AHSP S100A9 NLRC4 ITGAX CD14 CENPI TREML4 POLR3G HSPA14 HSD3B7 RUMY4 AQP9 CDT1 SLC31A1 CTNNA1 DYNLT5 ESPL1 AUNIP ZUP1 LRRC42 GMPPA RPN1 EOGT GAS7 APOO FGFRL1 TXLNA ZNF219 RBM47 SYNGR2 RNASE2 PEAK3 UBASH3B
Column: 12879_2025_11957_MOESM1_ESM.xlsx-S6c_genes-Unnamed_1

Paper: PMC12590845 (part 1 of 4)
